Source: Rummagene, which extracts columns of genes from supplementary tables. Genes are given as human symbols even where the study used another organism, and not in the table's order.

Genes (42): ASXL1, ASXL2, ATM, BCOR, CALR, CBL, CEBPA, CSF3R, DDX41, DNMT3A, ETV6, EZH2, FLT3, GATA2, HRAS, IDH1, IDH2, IKZF1, JAK2, KIT, KMT2A, KRAS, MPL, NF1, NPM1, NRAS, PHF6, PTPN11, RAD21, RUNX1, SETBP1, SF3B1, SH2B3, SMC1A, SMC3, SRSF2, STAG2, TET2, TP53, U2AF1, WT1, ZRSR2
Column: JCMM-25-9557-s001.xlsx-S1_NGS_genes-Supplemental_Table_S1_Next_generation_sequencing_panel_description
Caption: deletion/fusion (Cytocell, Cambridge, UK); and ETV6 (12p13) break‐apart dual colour, Vysis (Abbott) (see Figure **S1**)  Supplementary Material  Click here for additional data file

Genes (25): ASXL1, BCOR, CBL, DNMT3A, ETV6, FLT3, IDH1, IDH2, JAK2, KIT, KRAS, NF1, NPM1, NRAS, PTPN11, RUNX1, SETBP1, SMC1A, SRSF2, STAG2, TET2, TP53, U2AF1, WT1, ZRSR2
Column: JCMM-25-9557-s001.xlsx-S3_mutations_list-Unnamed_1
Caption: deletion/fusion (Cytocell, Cambridge, UK); and ETV6 (12p13) break‐apart dual colour, Vysis (Abbott) (see Figure **S1**)  Supplementary Material  Click here for additional data file

Genes (24): ASXL1, BCOR, CALR, CBL, CEBPA, DNMT3A, ETV6, IDH1, IDH2, JAK2, KIT, KRAS, NF1, NPM1, NRAS, RUNX1, SETBP1, SMC1A, SRSF2, STAG2, TET2, TP53, U2AF1, ZRSR2
Column: JCMM-25-9557-s001.xlsx-S4_mutations-Supplemental_Table_S4_Frequencies_of_gene_mutations
Caption: deletion/fusion (Cytocell, Cambridge, UK); and ETV6 (12p13) break‐apart dual colour, Vysis (Abbott) (see Figure **S1**)  Supplementary Material  Click here for additional data file

Genes (15): ASXL1, BCOR, FLT3, IDH2, JAK2, KIT, KRAS, NRAS, RUNX1, SMC1A, SRSF2, STAG2, TET2, U2AF1, WT1
Column: JCMM-25-9557-s001.xlsx-S5_Clonal_architecture-Unnamed_1
Caption: deletion/fusion (Cytocell, Cambridge, UK); and ETV6 (12p13) break‐apart dual colour, Vysis (Abbott) (see Figure **S1**)  Supplementary Material  Click here for additional data file

Paper: PMC8505829
